Gene lists read by software from the paper's tables and supplementary files (Rummagene). Names were converted to human gene symbols, whatever the organism studied; row order is not kept.

Genes (25): KRT10, RNF4, BCL9L, NPIPB4, IP6K1, ANKRD10, LENG8, CLK1, CTDSP2, AP1G2, RAPGEF1, FITM2, ZNF616, LUC7L3, NHSL3, RBM6, SRSF11, SOCS7, ADPRM, CCNL1, TUBGCP6, SON, ARGLU1, AMOTL1, NOP9
Column: ehp8973.nxml--Gene
Caption: education, labor status, fetal sex, RNA sequencing batch, and maternal smoking are presented in **Table 3**  Significant associations between phthalate metabolites in the second (N=594) and third trimester (N=735) and placental gene expression in CANDLE participantsCPZENSG00000245532LUC7L3ENSG00000242086ACIN1ENSG00000229425ENSG00000088448ENSG00000213983ENSG00000134884ENSG00000163660ENSG00000013441ENSG00000167615ENSG00000108848ENSG00000185864ENSG00000257621ENSG00000004534ENSG00000159140ENSG00000116754ENSG00000128159MLPHENSG00000243679ENSG00000186395ENSG00000170222ENSG00000272888ENSG00000063978ENSG00000196943ENSG00000175215ENSG00000176095ENSG00000107263ENSG00000186174ENSG00000204611ENSG00000162522ENSG00000130723ENSG00000166025ENSG00000274211ENSG00000198786ENSG00000261578GOLGA8BENSG00000197296

Paper: PMC8415559
